Source: Rummagene, which extracts columns of genes from supplementary tables. Genes are given as human symbols even where the study used another organism, and not in the table's order.

Genes (43): AR ATM BMP2 BMP5 CASTOR1 CASTOR2 CDH3 CILP CLEC16A DEPDC5 GH1 GHRH GHRHR GHSR IGF1 IGFBP3 IGFBP4 IGFBP5 ITFG2 KICS2 KPTN LARS1 MTOR MYORG NKX3-1 NOL3 PHIP PIH1D1 RNF152 RRAGA RRAGB RRAGD SAMTOR SEC13 SEH1L SESN1 SESN3 SPAAR STK11 SZT2 TELO2 TRIM72 WNT1
Column: 41467_2019_13832_MOESM2_ESM.xlsx-Growth_and_Atrophy_regulators-SYMBOL
Caption: bioinformatic analysis of the atrophy-associated transcriptome, we searched for potential growth and atrophy regulators. Sesn**1**  Supplementary Data 1

Paper: PMC6955241
